Paper: PMC11607897
Gene lists read by software from the paper's tables and supplementary files (Rummagene). Names were converted to human gene symbols, whatever the organism studied; row order is not kept.

Column: 12964_2024_1949_MOESM1_ESM.xlsx-Sheet10-Table_S1_Potential_candidates_involved_in_coronavirus_infection
Genes (13): SERPINA10 IL23A C11orf96 ADRB2 CSF3 TAP1 TNFAIP3 CLEC4E APOL3 EFNA1 EGR2 CCL20 CXCL1
